Gene lists read by software from the paper's tables and supplementary files (Rummagene). Names were converted to human gene symbols, whatever the organism studied; row order is not kept.

Genes (23): XPC, FOS, ST14, HSPH1, CCNG1, PLCG2, DNAJB1, HSP90AA1, DDB2, ATF4, DNAJA4, MDM2, FOSB, PLXNB2, CDKN1A, ADGRB3, EGR1, BRD4, BTG1, PHLDA3, TNFSF9, BTG2, PPM1D
Column: 41536_2025_418_MOESM1_ESM.pdf-3-HSPA1B

Genes (254): LDHA, RPL13, CCNB1, PCDH17, A2M, ACTA2, CHST1, BAX, HSPG2, ATAD2, TUBB6, IL32, FAM162A, TK1, FOS, MANF, SHANK3, GRIN2A, PTP4A3, PRCP, P4HA1, NOTCH4, CDK1, SAT1, DEK, RPL13A, MIDN, RRM2, JUN, PLEC, PGF, SQLE, RNASE1, ANGPTL4, GJA5, MT-ND1, CAVIN1, SLC2A1, CHST15, ROBO1, MT-ND2, COTL1, STMN1, TUBA1A, SOX18, NUCKS1, MIF, BNIP3, FDXR, ARL6IP1, TPI1, LAMA4, PKIG, MT-ND4, VASH1, BRD4, CLEC14A, SNX3, NPAS2, VEGFC, DLGAP5, CENPF, PLVAP, TBX1, APOLD1, GDF15, TMEM204, MCM5, MGST3, RPL18, RGS16, S100A10, CDKN1A, MYO10, HELLS, SPRED1, ZFP36L1, HSPA1B, ANXA2, EMP1, APLNR, SLC38A1, DNAJB1, GPC4, RPL18A, NR2F2, RASGRP3, ORC6, YBX3, LIFR, MCM3, FOSB, HSP90AA1, ARGLU1, RPS14, DYRK2, UACA, ASCC3, JCAD, PALD1, INTS6, EPAS1, UBE2C, RPL28, TSPAN13, HEY1, TMEM100, RPS27L, ENO1, MKI67, COL12A1, ENC1, PCDH12, HSP90B1, AQP1, RPS27, NES, DPYSL3, PHLDA3, ASPM, VWA1, GYPC, RPL39, FMNL3, VIM, DDIT4, BEX3, BBC3, PGK1, SLC16A3, NRP2, PTPN4, HLA-B, IGFBP2, SEC61G, RPL41, PCNA, THBS1, UHRF1, RANBP1, SOX7, PREX2, IGFBP5, HES1, GNG11, RNF144A, PLCG2, TMEM178A, MT-ATP6, JAG2, PODXL, RPL36, ARHGAP18, LTBP1, RFLNB, THSD1, RPL32, CD34, PHLDA1, HMGN2, MAP4K4, BNIP3L, DUT, NUDT4, ITPRID2, DGKD, PTPRM, CD9, SMAD6, MDM2, AMD1, CLDN5, BIRC5, NASP, GJA4, MYADM, LMNA, CD59, LGALS1, CAV1, STC1, THSD7A, FBXO22, TOP2A, CALR, GAPDH, SOX11, SCD, KNL1, HMGB1, HSPH1, SELENOW, HMGB2, RPS28, SMC2, NDUFC2, APCDD1, TFPI, SMC4, LBH, EFCAB14, RPLP1, TUBA1B, TCF4, RAPH1, PRSS23, PRND, H2AZ1, FAM124B, FSCN1, ANXA1, HMGCS1, IGFBP3, S100A6, MYO6, CXCR4, HSPA5, SLC26A2, CCNB2, GFM1, HSPA1A, ODC1, TRIAP1, TAGLN2, CD63, EIF2B2, PHPT1, TYMS, ADD3, ST8SIA4, KITLG, SH3BP5, SH3PXD2A, CAVIN2, ACTN1, GADD45A, HPGD, RPS10, PNP, CBLN1, ESAM, CCND1, PTPRB, FAM107B, JAG1, CENPK, TSPAN2, BTG1, RPS6KA2, PCLAF, RAP2B, MCM7, PTTG1, ID1
Column: 41536_2025_418_MOESM5_ESM.xlsx-Heatmap_Top20_MarkerGenes-Feature

Genes (266): PAQR4, RRM2, APLNR, TOPBP1, SNRNP25, DCK, FOXM1, COTL1, DNAJC9, CCDC14, CKS2, CENPU, DTYMK, SLBP, TACC3, TUBB4B, MIS18BP1, RBL1, TOP2A, GEN1, RMI1, CIP2A, MCM3, CEP78, RANBP1, KIF20B, MTHFD1, PCNA, KIF22, TIMELESS, GYPC, E2F1, C21orf58, CBX5, SMC3, ARL6IP6, ANP32E, RAD51AP1, DLGAP5, ASF1B, FANCD2, PGP, VRK1, MSH6, CDC25A, POLE, GTSE1, NSD2, RHOBTB3, RNASEH2B, FANCA, RMI2, NET1, NUCKS1, SHCBP1, CDC6, USP37, ORC6, RPA1, BRIP1, NDC80, NOP56, MCM7, BRIX1, MCM10, FIGNL1, SGO2, DSCC1, HELLS, HAT1, TIPIN, UNG, BLM, RFC3, CACYBP, CENPH, NCAPD3, APLN, EXOSC8, RFC2, SAE1, ZNF519, UHRF1, H4C3, ACOT7, DEK, CENPW, LMNB1, FANCI, KIFC1, PARP1, MKI67, RAN, WEE1, ASPM, CCDC34, PKMYT1, BARD1, CARHSP1, PRIM1, PKM, SYNE2, CDCA7, MCM8, KPNB1, SMC2, GGH, EMP2, CCNE2, XRCC2, WDHD1, SMC4, TPX2, DYNC2I2, UBE2T, CDK1, AURKB, FAM111A, CDCA4, THY1, PSMC3IP, FXYD6, ZWINT, HAUS8, RFLNB, FEN1, KPNA2, DHFR, MGME1, CDK2, HMGB2, CHAF1A, WDR76, ALYREF, MSH2, NRP2, SNRPB, CENPE, HOPX, GMNN, H2AX, H2AZ1, BAZ1B, SLC25A5, ITGB3BP, MYBL2, PRKDC, ARHGAP11A, EZH2, POGLUT3, CSE1L, HMGA1, DNMT1, IGFBP7, RPA2, LMNB2, GINS1, E2F7, GGCT, NUSAP1, CTNNAL1, KIF23, CDT1, NUDT15, RBBP7, ODC1, LDHA, LSM5, STIL, NEMP1, FAM111B, LIG1, POLQ, ICMT, MASTL, KNL1, NCAPG2, CENPO, TMEM97, ZNF93, TCF19, TUBA1B, POLR3K, CPAP, MMS22L, RECQL4, PBK, RRM1, TYMS, DTL, ANLN, PLK4, NASP, CHEK1, ATAD5, BRCA1, SRSF10, MELK, NCAPG, CKAP2, BIRC5, USP1, TRIP13, MCM4, MCM2, CLSPN, OBI1, KNTC1, DUT, CCND1, RFC4, RAD18, DSN1, FBXO5, BRCA2, CDK4, GINS2, MCM5, HNRNPAB, SPC24, TFDP1, TMEM106C, PAICS, ANP32B, HMGN2, CKS1B, CENPF, RPA3, TMPO, ATAD2, MAD2L1, SKA2, CDCA5, SIVA1, ESCO2, ZWILCH, SRSF7, SGO1, MCM6, PA2G4, SUZ12, SRSF2, CCNA2, PCLAF, ZGRF1, MND1, KIF11, CENPM, SMC1A, CDC45, SPC25, RPL39L, CASP8AP2, SNX5, CMSS1, DONSON, CKAP2L, C18orf54, CENPK, SUPT16H, POLD3, DIAPH3, TK1, MIS18A, UBE2C, ZNF367
Column: 41536_2025_418_MOESM6_ESM.xlsx-Proliferation_G1S-S-gene

Genes (167): MIS18BP1, DDX39A, SPC24, CIP2A, CALM3, CBX5, PHF19, LDHA, PIF1, UBE2C, PTTG1, TOP2A, CKAP5, H2AZ1, TAGLN, ARL6IP1, ANP32B, H2AZ2, PCLAF, TACC3, GTSE1, CCNA2, SPC25, KNSTRN, TK1, SNRPF, RACGAP1, HNRNPA1, GEN1, SGO1, TPM2, CCNF, TUBB4B, DEPDC1B, HLA-C, PSRC1, NUF2, HLA-B, BUB1B, CDKN3, BIRC5, CENPN, KIF23, ANLN, LGALS1, LMNB2, ZWINT, PRR11, FXYD6, ARHGAP11A, SGO2, KIF2C, MKI67, AURKB, CENPF, SPAG5, PFN2, KIF14, IQGAP3, GPRC5B, IGFBP7, KIFC1, KNL1, RANBP1, LSM3, HJURP, BRCA2, TTK, CKAP2L, DTYMK, FBLN1, KIF22, CENPA, KIF11, NASP, HMGN2, NEK2, TRIP13, PARPBP, ANP32E, HMGA2, NCAPD2, NDC80, SUN2, SMC4, STMN1, RAN, SMC2, SKA2, CIT, CDCA8, CKS2, TROAP, CDK1, DLGAP5, LBR, CCNB1, AURKA, CENPE, ECT2, TUBA1C, HDGF, MAD2L1, KIF4A, PRC1, RAD21, PLK4, HMMR, PBK, FOXM1, CDCA2, H2AX, HMGB1, MZT1, TYMS, TRIM59, CENPW, CKS1B, PLK1, CKAP2, DEK, KIF18A, DIAPH3, NID1, TPX2, CDC20, H1-2, DEPDC1, CDCA3, SPDL1, HNRNPH3, GGH, ANXA1, UBE2S, KIF20A, TUBA1B, PTMS, NCAPG, NUSAP1, CENPK, NSD2, JPT1, HNRNPR, SHCBP1, CALM2, RFLNB, BUB1, KPNA2, G2E3, CEP55, HMGB2, ASPM, HSP90B1, GPSM2, NUDT1, CDC25B, CCNB2, NUCKS1, SACK1D, PIMREG, LMNB1, TMPO, MELK, KIF20B, LSM5, PHGDH, HMGB3
Column: 41536_2025_418_MOESM6_ESM.xlsx-Proliferation_G2M-M-gene

Genes (44): ABCG1, THSD1, CD24, FAM124B, NUDT14, BTG1, CDC42EP2, MIDN, NDUFC2, PCDH1, HSPA1B, CXCR4, S100A6, SLC3A2, MOB4, HSPA1A, MRPL22, PRSS23, SOX18, DNAJB1, NDUFB8, JUN, GFM1, STC1, MICOS10, SLC27A3, H1-0, RGS16, ATP5PO, PNP, BAX, GJA4, MAP1LC3B, EIF2B2, C2CD4B, VKORC1, DLL4, PSMA2, CYSTM1, RAB5IF, SQSTM1, RPS10, PGF, NDUFA11
Column: 41536_2025_418_MOESM6_ESM.xlsx-Capillary_1-gene

Genes (312): RAP2B, HOXB5, SH3PXD2A, FGFR1, GON4L, LARP1, SLC39A10, NT5E, ZSWIM6, PRCP, TP53I11, LIMD1, YY1, AAK1, RTN4, PMP22, PHF14, PPFIBP1, TLN1, REPIN1, DCHS1, HOXB8, MAP7D1, LEF1, LMO2, HSPA1A, DOCK4, PPP1R10, RHOJ, APOLD1, ZFHX3, RBPJ, EDIL3, SESN2, PDCL, SRGAP1, SMARCA4, MLLT11, FNBP1L, TSPAN5, ITPKB, CDC42BPB, MACF1, CREG2, TSC22D1, MEF2D, SUSD6, MEF2C, PUM1, CAVIN2, ZNF608, NDRG1, BOD1L1, DYSF, STC1, SLC41A1, ANKRD12, GDF15, UPF2, EDA2R, MDM2, STON2, NOL4L, PIEZO2, DYNC1LI2, SRRM2, KLF13, FMNL3, CCND1, JADE1, KANK3, SFRP1, KITLG, SH3BP5, KDM5B, KALRN, PHLDA3, NAV2, SCAMP5, TNPO1, TAOK1, PGM2L1, ACTA2, SLC25A37, ZMAT3, HSPA1B, MAP1S, PCSK6, JCAD, ESF1, ADD3, WASF2, TLE4, BCL6B, PLEKHG1, GNAI1, CD24, SRGAP2, MYCT1, DCP1A, KLHL24, CLCN7, UTRN, TP53INP1, ST3GAL1, NR3C1, NSD1, PXDC1, UBR4, IER5L, ARHGAP29, ADGRL2, ENC1, EBF1, MIDN, PPP1R15A, CALCRL, TBX1, GUCY1A2, IGFBP5, APLNR, ARID3A, SLC12A2, SH2D3C, PLEKHO1, TRAF4, BRD3, TDG, SOX4, SLC38A2, SCD, LUZP1, MAFB, DYRK2, ANKRD11, EI24, NR2F1, ETS2, DDB2, AFF4, ALPK3, RERE, SLC27A3, IER2, TCF3, HECW2, SIN3B, RBMS1, NR2F2, MT-ATP6, HOXB3, BCOR, SCARB2, RNF149, TNRC6B, HCFC1, PLK2, SEMA6B, ZMIZ1, CDC42EP2, FOSL2, PNMA1, TSC22D2, CDC42BPA, CDKN1C, BRD4, TLE3, KLF5, KCNJ2, DLC1, ARID1A, PPM1F, NCOR2, SASH1, THBD, ODC1, ST8SIA1, NOM1, AFDN, ITGA2, MAFG, SSH2, SOX11, LMNA, HOXB6, ASCC3, F2RL3, PAQR3, NCKAP5L, LMBR1, RREB1, MME, SRGAP2C, SLTM, SOCS3, BRD9, HOXB9, PLVAP, REST, KDM6B, TNFRSF10B, ABL1, CREBBP, TIMP3, RALGAPA2, SLC3A2, GADD45A, MIDEAS, SHANK3, PLXNB2, PCDH17, CD200, KDM7A, ABCG1, VPS13C, RAPGEF5, USP31, PLCG1, PALD1, AHNAK, SLC2A3, CORO7, TRIM28, CDKN1A, DNAJB1, AKAP13, FIGN, SYNC, CKAP4, MMP14, LYN, JUN, VEZF1, BCAT1, KLF6, LPAR6, FASN, DUSP4, MAML2, HES1, NRP2, MT-ND2, MAP4K4, SAMD4B, FOXO1, ZSWIM8, SQSTM1, CMTM7, SMAD5, BAHCC1, SEMA4C, AEN, SNAI2, LRATD1, RGS16, ZNF521, BAZ1A, KIT, EPHA2, BBC3, GYPC, SMAD1, PRRC2C, PLXND1, OAF, ROBO1, GIT1, AMOTL1, SCN9A, GSK3B, PLPP3, MARCKS, MAGI1, PPP4R3A, FAM133B, PTP4A1, SON, PLXNA1, ZFP36L1, ELAVL2, EDNRB, MT-ND1, PCDH1, CHD7, WWTR1, DCBLD1, PWWP2A, KAT6A, XPC, FZD10, DUSP6, MAP1B, HSPH1, PTPRF, TSPAN11, CELF2, SH3BP2, PDGFA, SVIL, RND3, MDFI, SLC38A1, DEGS1, FADS2, ZFP36L2, CHD4, PRKCH, VAT1, IGF2R, RASIP1, APLN, FLRT2
Column: 41536_2025_418_MOESM6_ESM.xlsx-Vein-gene

Genes (258): KCNE3, PYCR1, TSPAN11, LDLR, PWWP2A, ALPK3, XRCC5, VAV3, EIF4G1, IGFBP5, RRP1B, SLC25A37, SCARF1, PNMA1, HSP90AA1, BAZ1A, FOS, DAZAP1, MAPRE2, WASF2, ZNF521, PRCP, KITLG, ODC1, SH3PXD2A, ADD3, EIF5B, PLPP3, MAP1B, BOP1, LMO2, LEF1, ANKRD11, SHMT2, PMP22, HSPH1, LUZP1, SYT1, SRRM2, DUSP10, ST3GAL1, DAP, FLT4, PLK2, HOXB9, MAP4K4, CCND1, FADS1, NPR1, HSPA1A, NRP2, PSAT1, SLC7A1, NOL4L, MVD, ASNS, CALCRL, FHOD1, HK1, MCM7, ST8SIA1, PGM2L1, GUCY1A2, SLC38A1, RASIP1, EDIL3, ESF1, DLC1, CDC42EP2, IRAK1, EBF1, FRMD4A, METRNL, VCP, FLRT2, STARD4, PCSK6, PIEZO2, SQLE, ANP32B, ACTN1, WDR43, MAML2, SLTM, PIM3, CCT7, PPP1R15A, DUSP4, ACAT2, PTX3, DHCR24, SSH1, SDCBP, MGST1, PCDH17, LIN28B, BCAT1, DYSF, THY1, NT5E, PPFIBP1, FASN, STON2, EXOC3L2, KCNN3, NR2F2, GAP43, YWHAG, JCAD, PALD1, ZSWIM6, PXN, YARS1, TRPS1, RAP2A, LYN, DNAJB1, PMAIP1, CFAP97, SON, TNFRSF10B, MT-ND1, UBTD1, TDG, HNRNPA0, MTHFD2, DDX21, HNRNPM, TUBA1B, MAP1S, PLVAP, LMNA, LMNB1, PSMD2, PLEKHO1, SH2D3C, KANK3, SLC41A1, EPHB1, STK17A, HMGCR, PDCL, APLN, RCSD1, SP6, GYPC, DYRK2, NDRG1, IDI1, SREBF2, CRMP1, CDKN1A, NAV2, SMAD1, ZFP36L1, CXXC5, SLC12A2, LARP1, FZD10, F2R, PUM3, MMP1, JUN, FADS2, TSPAN5, REPIN1, MDFI, RALA, APLNR, KALRN, CDC42BPB, SLC27A3, MSMO1, SLC1A5, KPNB1, DUSP5, CCT5, PDGFA, CCT6A, MME, SFRP1, NCOR2, MAGI1, IER2, NARS1, SH3GL1, OAF, GNAI1, DOCK4, GNL3, NAMPT, MIDN, ZMAT3, COTL1, TLE4, MT-ATP6, F2RL3, TNPO1, NOM1, SNAI2, IMPDH2, RND3, ACSL4, NOC2L, MT-ND2, APOLD1, EIF4A1, SCD, EIF4H, SLC7A5, AMOTL1, HAPLN1, SOX4, EPHA2, DUSP1, TRIM28, PRRC2C, MMP14, ERICH1, TRIB2, PAQR3, HES1, SASH1, INSIG1, CDH13, FDFT1, ENC1, HSPA6, NCKAP5L, CD200, FN1, ZFP36L2, TBX1, EPN1, FAM107B, MLLT11, LPAR6, RAP2B, CCT2, TRIM44, CMTM7, NR2F1, CAVIN2, PRKCH, SVIL, MIDEAS, SCN3A, SH3BP5, RNF149, MAP3K1, JAG1, SYNM, SEMA4C, HSPA1B, ROBO1, SMARCA4, PHF14, HMGCS1
Column: 41536_2025_418_MOESM6_ESM.xlsx-Lymphatic-gene

Genes (19): GPX8, HPGD, GMFG, VWA1, STC2, THY1, GRIN2A, IVNS1ABP, RFLNB, HOPX, C11orf96, CALCRL, CBLN1, APLN, PCDH17, KCNJ2, IGFBP7, KCNE3, DGKD
Column: 41536_2025_418_MOESM6_ESM.xlsx-Capillary_2-gene

Genes (143): ARRDC3, P4HB, HLA-B, KDM3A, PNRC1, LDHA, SLC2A3, ESM1, PDIA6, DDIT3, PGM1, PFKP, OSTC, PPP1R16B, RGCC, PLOD2, SLC2A1, C11orf96, NEURL1B, WDR54, PDIA3, P4HA1, VEGFA, EDEM1, ADM, TMED7, HLA-C, DDX41, ESYT2, BHLHE40, CANX, SPRY1, PIAS2, GOLGA8A, PAIP2, ENO2, NUCB2, ENO1, SPAG4, SHMT2, KCNJ2, TCF15, SEC24D, HK2, AKAP12, LMAN1, HLA-DRB1, MTHFD2, TPI1, RIOK3, DNAJC3, INHBB, TMEM50B, LGALS1, SLC16A3, GAPDH, YBX3, BNIP3, PKM, CRELD2, ERO1A, ZDBF2, SAT1, DDIT4, GPI, TMEM45A, NRN1, EGLN1, P4HA2, ARG2, CISD2, ERP44, CFAP96, HERPUD1, IVNS1ABP, IGFBP2, FAM162A, PFKFB3, EGLN3, ISG20, PGAM1, STC2, SDF2L1, ARLN, HSP90B1, SNAI2, SLC25A36, RAPGEF5, ASNS, UBE2V1, BNIP3L, JUNB, HYOU1, PPIB, INSIG2, CREM, S100A10, FTL, PFKFB4, VEGFB, H1-0, SEC61G, ANGPTL4, SELENOS, MANF, PGK1, FKBP2, DNAJB9, HSPA5, EVA1B, SEMA5A, WSB1, PDIA4, RASSF4, HLA-DQB1, SELENOK, TNIP1, ANKRD37, PSAT1, CALR, MXI1, CRELD1, STC1, MIF, HLA-A, SMIM14, EIF4EBP1, CDK2AP2, SEL1L, KANK3, DDT, AK4, SEC11C, GALNT18, DNAJB11, NDRG1, GFPT1, PALM, ANGPT2, RSL24D1, VLDLR, SSR3, TRIB3
Column: 41536_2025_418_MOESM6_ESM.xlsx-Capillary_3-gene

Genes (188): ABLIM1, LRP6, HLA-C, TSPAN2, COL15A1, PHKB, NUDT4, CHST1, JAG2, ABCA1, CDH2, GCNT2, SPON1, FAT4, MYL9, TIA1, MMD, ADCY4, EOGT, PCMTD1, GFOD1, FUT9, TMEM88, DST, LTBP1, ACE, CEMIP2, PLCB4, C1orf115, EFCAB14, SLC35A3, SEL1L3, MAP2K6, GTF2I, DENND11, ARGLU1, GPC4, ARL15, NRP1, TRMT9B, AGL, PIK3R6, TERF2IP, SERPINE2, SPECC1, HES4, GULP1, RGS5, CADM1, GJA4, DACH1, CCL2, LRRC36, PTBP2, UXS1, SH3D19, NOTCH4, STOM, TNFRSF1B, EVL, CDK19, PLCL1, BTNL9, TEK, SLC26A2, ISOC1, RNF144A, FN1, GJA5, ITGA9, GPR85, VWF, CTSZ, TTC28, PDLIM1, YAP1, CYYR1, COL12A1, MYEF2, CXCL12, RNASE1, FRAS1, PLCB1, SOX6, TNFRSF11A, CRYBG3, AMD1, AQP1, PHGDH, TNFSF10, MMP2, TGM2, COL18A1, FADS3, SV2B, THSD7A, FRYL, FZD6, INSR, PALMD, PLXDC2, EDN1, BICD1, ITGA1, GAS1, SHE, FAM89A, ST7, PPARGC1A, HSPG2, NFAT5, SOX13, SENP7, GPRIN3, MLF1, HTRA1, GPIHBP1, SEMA3G, RFTN2, DDX17, F11R, ARHGAP28, SOX5, ENPP2, SELENOW, PTPRB, HLA-A, LPCAT2, DPEP1, TTC14, PBX1, TMEM178A, VASH1, PDZD2, SERINC5, SYNJ2, GDPD5, SLC44A1, LY6H, FAM124B, UCHL1, PREX2, SAT1, ATP8A1, EPAS1, PPA1, A2M, RPS6KA2, INPP5D, VEGFC, LRRC3B, DGKE, SLC45A4, STK38L, GNPTAB, RNF152, RBP1, NINL, SH3TC1, WSB1, PODXL, RIMKLB, B2M, MECOM, PRND, IGDCC3, VSIR, SESN3, DIAPH2, HLA-B, SOX7, SERPING1, MYO5C, ATP2B4, CXADR, MET, SPOCK2, FZD1, DEPP1, UACA, GRIA2, PIK3CG, PIK3C2B, CGNL1, SETX, KCTD12, MEGF6, SORBS2
Column: 41536_2025_418_MOESM6_ESM.xlsx-Artery_1-gene

Genes (375): ARGLU1, TMEM100, XPR1, EDN1, ATP1A1, TPM2, FRAS1, SELENOW, NOTCH3, GATA3, PHGDH, SLC2A3, CMTM6, BMX, LRP6, ATP8A1, CFH, ABLIM1, SYNJ2, AEBP2, CEPT1, IL13RA1, PREX2, TEK, SETX, BPNT2, FBLIM1, STT3B, B2M, LTA4H, DAAM1, SGIP1, TFPI, ELN, C1orf115, MMRN1, IL6ST, ADAMTS5, B3GNT2, FILIP1, IRF2BP2, HEY2, CYB561, PIAS1, FZD6, LAP3, ZEB2, PDLIM1, MLLT3, GCNT2, MAN1A2, EVL, CXCL12, ATP13A3, PMEPA1, MECOM, NHERF2, SAT1, TGM2, FRYL, DKK2, ARMCX3, MMP2, ITPRID2, MCTP1, GJA5, MMP16, PDIA4, LRP12, GXYLT1, SLC6A6, NCOA3, PAPSS1, FOXC1, MYL9, RABGAP1, CD46, GFOD1, LRATD2, NINL, TAFA2, APOA1, PCDH18, SERPINE2, PRCP, PDCD4, ALPK3, EGFL8, BMPR2, ALPL, CXXC4, LRRC3B, ITPR1, DNAJC3, ADAMTS6, CLEC14A, KIFAP3, TSC22D3, FURIN, PCMTD1, NHSL2, A2M, TAX1BP1, EPM2AIP1, RUNX1T1, CCL2, SRSF6, KIAA1671, GPIHBP1, NFAT5, SETBP1, RNASEK, RBP1, LPCAT2, MSI2, ZDHHC3, PLCL1, MYCT1, SMAD6, SERPINB9, NPR3, DST, MERTK, FZD1, ZDHHC20, ID3, FAM124B, TUSC3, PPP1R15B, SCP2, RGS5, ARMCX6, SHE, ADCY4, IL3RA, IGDCC3, TGFB1, SOX13, PCDH9, NUDT4, INSR, ARL5A, AGPAT1, SOX17, LYL1, FN1, FILIP1L, ABCC4, TGFB2, CYTH3, SLFN5, NLGN4X, SH3D19, SENP6, ATP8B1, FSTL1, LIFR, CDC50A, CXXC5, COL18A1, VEGFC, EPHA4, LIPA, TTC28, TERF2IP, CTSC, CASP6, DHRS3, SPOCK2, RESF1, THBS1, FOXP1, TSPAN13, DICER1, TUT4, ARMCX2, ITM2B, LTBP3, PROS1, SORBS2, FOXS1, ORAI1, MANSC1, AZIN1, AQP1, COX14, ETV6, HEG1, DIPK1B, SENP7, ARL15, IFNGR1, GTF2I, GRIA2, RCN1, TNFRSF1B, TMEM123, BCAR1, DGKE, SSBP4, SHISA2, PGRMC1, PLLP, PTPRB, ID2, SKIL, SRGN, DNAJB4, MET, SRP14, RIMKLB, PPP1R9A, HIP1R, KCNN3, RNF166, PTPRG, OAZ2, TOX2, DCC, EXOC6, CD55, GATA6, CYP26B1, ADAMTS9, IL11RA, PDE10A, CHKA, DDIT4, TSPAN2, COL15A1, EOGT, NCKAP5, EPB41, TANK, ERG28, NFKBIA, PIK3R3, RNASE1, AFAP1L2, TSPAN3, TNFRSF11A, KCTD12, BEX2, CSPP1, SMAD7, PLXDC2, COBLL1, PSAP, TNFRSF19, SLC38A2, CNN3, CALCRL, HTRA1, RPS6KA5, FAT4, GCA, USP53, NRP1, CGNL1, MAGEH1, OCIAD2, SNAP23, LAMA5, YAP1, PDZD2, BICD1, PROCR, ACE, SPON1, NAV2, HSPG2, ATL2, NMRK1, LDB2, EPAS1, PBX1, FAM135A, STOM, SDCBP, SERPINB6, KLF2, BACE2, JAG2, AOPEP, ITPR2, LTBP4, SYNPO, SULF1, ITGAV, SEMA3G, MPPED2, THSD7A, ADGRG6, JAG1, LCORL, GJA4, MYEF2, RNF144B, LRIG3, MRC2, SCML1, UTRN, ARHGAP4, SOX5, SLC45A4, STK38L, BMF, CRELD1, KHDRBS3, PCTP, SERINC5, ATP2B1, PRDM16, PIK3C2B, CYYR1, DDOST, SERPING1, ARL6IP5, THEM6, NFE2L1, WSB2, MMD, DENND11, COL11A1, FLT1, FNDC3B, TSPAN11, UCHL1, CMTM8, AHR, SESN3, PALMD, PALLD, TM4SF1, ATP6V1A, DACH1, EFNA1, ID1, GNPTAB, CADM1, MSX1, PDLIM5, LRRC36, ZNF771, RHOB, NCOA7, STAB1, ZNF48, AP1S2, EFEMP2, SOX6, MMP28, HES4, ENG, PPP2R2A, TMEM64, SNX18, EHD2, MIB1, PPT2, FBN1, ENPP4, ENPP2, SATB1, TCIRG1, CD9, CD74, DIAPH2, PPA1, PCNX1, USP25, PLSCR1, TMEM205, EFNB2, IL33
Column: 41536_2025_418_MOESM6_ESM.xlsx-Artery_2-gene

Genes (91): RASL10A, TGFB1, IER3, RELB, KCNF1, PDLIM1, TAGLN2, CAV1, PDE10A, ATP1A1, JAG1, OCIAD2, MYADM, KCTD12, STC1, TM4SF1, CXADR, SLC45A4, ARRDC3, GJA5, TNFRSF12A, CAV2, ENPP2, FN1, LMNA, AMD1, BMP2, PGF, S100A6, SERINC5, NFATC2, SAT1, ANXA1, HOXD1, AQP1, CIB1, DENND11, ICAM1, COL18A1, PALMD, SERPINE1, NPTX2, ITGAV, S100A10, ITPRID2, HES4, TES, TSC22D1, CCL2, TNFRSF10B, SELENOW, PLP2, CD9, ATP2B4, FURIN, TFPI, DHRS3, VEGFC, PDLIM4, SYNPO, NUDT4, SDCBP, DPYSL3, ADAMTS9, ID4, NFKBIA, EHD2, TSPAN2, TRIM47, EXT1, JUNB, THBS1, AGL, PPA1, ID1, CD59, DDIT4, EDN1, PCDH10, TPPP3, ANGPTL4, PLAUR, CCN2, SYNJ2, ADGRG1, IDS, CRIP1, EMP1, STOM, F11R, PRSS23
Column: 41536_2025_418_MOESM6_ESM.xlsx-Artery_3-gene

Genes (99): S100A6, RPL38, TAGLN2, ZNF581, NDUFS5, AQP1, RNASE1, RPS19, C19orf53, NAT14, RPS9, RPL24, SF3B5, SLC3A2, EMP3, TCIM, S100A13, CYP26B1, SELENOW, RPS11, MAP1LC3A, TIMM13, MDK, AMD1, RPL13, RPL18A, IFI27L2, MRPL41, GPX4, HES4, RPS28, RPS5, MRPL54, FAM53C, SYCE1L, RPS14, RPL36, RPS27, LAMTOR4, PLCG2, CSKMT, FTH1, ROMO1, RPLP2, RPL32, RPL35, SCAND1, TRAPPC5, RPL22L1, NDUFB11, LGALS1, RBP1, NAA38, PDLIM1, DPM3, FAM124B, CUTA, HOXD1, TXNIP, SOX13, AKAP8L, ZNF593, RPL39, RPL28, PLEKHJ1, UBA52, RPL29, FABP5, CRIP1, GJA4, BRD2, RPL41, ARMCX6, CTSC, ELOB, ZNF358, RPL18, ANGPTL4, TSC22D1, RBM8A, BEX3, SAT1, RPLP1, SYMPK, LYL1, UQCC5, KCTD12, IER3, GJA5, SNRPD2, CTXN1, MIF, RPL13A, HEXIM1, ATF4, NICOL1, MTHFD2L, CAVIN3, WDR83OS
Column: 41536_2025_418_MOESM6_ESM.xlsx-Artery_4-gene

Genes (56): DRAM1, EDA2R, XPC, S100A6, MDM2, CDKN1A, MAP1LC3B, TUBB6, YBX3, PPP1R15A, ZMAT3, SESN2, PLXNB2, BTG2, JUN, EI24, GDF15, RRM2B, PHLDA3, IER5, IL32, BBC3, SESN1, BLOC1S2, SLC3A2, AEN, RPS27L, CELF2, DDB2, FBXO22, HSPA1B, CDKN1C, ACTA2, BMP2, CCNG1, FDXR, VWCE, NINJ1, GADD45A, LMNA, PHPT1, TNFRSF10B, BTG1, FEZ1, TRIAP1, EPHA2, FAS, EFNB1, PGF, BAX, RGS16, TYMS, SQSTM1, ASCC3, TP53INP1, KITLG
Column: 41536_2025_418_MOESM6_ESM.xlsx-Capillary_4-gene

Paper: PMC12216864 (part 1 of 2)
